Paper: PMC13726021
Gene lists read by software from the paper's tables and supplementary files (Rummagene). Names were converted to human gene symbols, whatever the organism studied; row order is not kept.

Column: 12885_2026_16603_MOESM2_ESM.xlsx-S3-Unnamed_1
Genes (2257): KRT7, F2RL2, GCOM1, EFNB1, ROR2, DNM1, BUB1, CEP19, HIP1, HK3, GSDME, CENPN, HSPA13, TMEM39A, FCGR3A, STARD4, MMP12, PLAC9, CENPL, IGFL3, FABP3, NSUN2, AGTRAP, PPARGC1A, FANCA, BCAS1, FBN2, CD109, ENTR1, KIF15, SERPINE2, PLOD1, NKD2, IRAK1, LOXL3, CLCA4, SLC2A6, DUSP9, TMEM44, SNAPC1, PHKG1, TMEM138, AGRN, GTSF1, DEPDC1, FYCO1, MFGE8, CENPW, CHST11, P3H3, ARL6IP6, LILRB4, PAQR4, CMYA5, TREM2, CKAP2L, CENPM, CHST3, SLC25A34, RANGAP1, CYBC1, DLGAP5, CLEC10A, ZIC2, CDCA2, HIF1A, UPP1, SVIP, ADAM19, PCDH17, GLS, SDK1, RPE65, GCNT3, TTN, AP1S1, SMC4, DLX5, NASP, ABTB1, ACD, PLPP4, UHRF1, FAM89A, HOXD10, DSC1, ATP13A3, CLDN8, GLIPR1, ARSJ, KLHL41, MTHFD1L, PRRX2, BNIPL, DHRS9, H4C8, SLC1A5, TMOD4, BBC3, FN1, S100A2, SLC39A13, NUDT1, LRR1, GSTA1, CST1, DPY19L1, SERPINB1, SLC39A4, COPZ2, E2F3, PSMD11, NR3C2, CCL5, OASL, BASP1, GRINA, ECT2, TMEM97, PTHLH, TYMS, GMNN, CPNE1, NDRG1, CA3, NFIX, SCD, IL7R, P3H1, F2R, SKA3, B3GNT6, FUT6, FOXE1, DNA2, DKK1, GFRA1, TRMT112, COL16A1, PFN2, DDX60L, TROAP, CIP2A, PSMB8, CDCA5, SPDEF, KIFC1, POLE2, SLN, PTPRK, GUCY1B1, CRTAC1, RAI14, DUSP1, CBX1, SLC15A3, CERCAM, AP3M2, HLA-F, GINS1, KREMEN2, GNGT1, SAE1, CBX2, ADAR, LAMA3, NID2, STON2, TPBG, ANO1, TMEM45A, PSMC3IP, CDCA8, SPAG5, PDLIM7, L3HYPDH, CDCA7L, MGST1, HACD3, RNF144A, SCNN1B, TXLNB, H2BC8, NUP85, GPX3, ABCA1, BICDL2, KCNE4, MYL1, ZNF281, PRH2, HOXA10, HOXC13, EN1, CENPH, FADS3, SLC52A2, PSMD2, ACTN1, E2F7, AMOT, CYP4F12, PROCR, PLK1, MYPN, IGF2BP1, HLF, EEF1AKMT4, DEPDC7, CHEK2, LHFPL2, LPAR2, PPP1R14C, RAB32, CEP131, TP53I13, CLEC3B, ABCC1, SMTNL2, TM4SF19, TYMP, ELF5, FUT3, BARX2, CES1, COL8A2, ANGPTL7, SULF2, TGFBR1, DBF4B, GBP1, FOXF2, GPR158, NEDD1, RPA3, PPM1L, DDX39A, HTRA1, PNMA1, RBM47, LCN2, MYO1G, KRT9, MYH2, ITGAX, NMI, KYNU, TAF2, MAOB, ENDOU, DSN1, GNB5, NPM3, MMP28, SH3BGRL2, ARFGAP1, MGLL, EPOP, CDK5R1, CACNA1S, TNFSF9, LAYN, EGR1, MAN1B1, PTPN7, DSG2, CAV2, IRF3, SNX10, HAP1, CENPU, EME1, SLC44A1, C1QTNF6, PBK, CHRDL1, ZNF114, ERCC6L, FGD6, CSRP2, H2AX, FPR3, TGFB1, PROC, APOBEC2, SORBS1, FOXD1, UBE2L6, PSAT1, S100A7A, MYOM1, MCM6, SPRR3, KLHDC8A, RGS4, AADAC, COL4A6, PLOD3, CTTN, NPBWR1, ANXA5, CLMB, FADS2, SRL, POF1B, FTH1, HSF1, RRAGD, PPL, EXT1, NCBP2AS2, SEL1L3, CTSZ, TNFRSF25, PTN, FBXO2, LAMP5, TJP3, CLDN10, PHYHIP, SLC7A11, C1QTNF1, XPR1, MAMDC2, CLDN17, TMC5, AMTN, CTLA4, ACOT7, FAP, IGF2BP3, TCAP, DTX3L, CD248, NRSN2, OGN, GPR161, OR2I1, PAK2, MUC5AC, SOST, OAS1, PIF1, VAV2, CMSS1, CNPY4, MSMB, GRK3, DES, MMP13, HOMER3, PTGS2, CLCA2, RHBDD3, HLA-G, RAB3B, TNNI2, TMEM45B, EN2, TRDN, PRNP, SFTA2, LRRC3, TREM1, GOLIM4, SPTSSB, APOL1, DLL4, SLC1A4, SNAI2, NUAK1, CELSR3, GALNT6, ITPR3, CARD10, EMILIN1, EMP3, USB1, CHPF2, PKMYT1, CLEC7A, MX1, OLR1, B3GAT3, ALG3, SEZ6L2, NRIP3, DDIT4L, MORC2, NUP107, TNNC2, BSPRY, CD70, TMEM125, PABPC1L, AURKB, MMP10, RECQL, DEGS2, SFN, PHF19, WNT2, FZD6, PSTPIP1, NIPA1, MUC20, PIK3CD, CILP, UBL3, ADAM12, NFE2L3, EHF, FUCA2, CHST2, SASH1, HSPB8, CENPF, MICAL2, EDIL3, IPO9, NUTF2, VOPP1, ADCK5, GPX7, GPR68, CRYM, LCE3D, VSIG10L, MUC4, ANP32E, LMOD3, ITGA1, CAMK2N2, ENTREP1, CELSR1, ZFP64, GPC1, ARHGAP4, IFITM3, NAV1, CTTNBP2, IGF2BP2, SLC13A2, PXN, ALPK3, SLPI, TNFSF10, HMGA1, COL6A2, ULBP3, RAB31, KAT2B, HOXC11, PLD6, SAC3D1, LRFN4, HOXA11, ALDH1A1, IL32, RFC4, CFD, MARK1, TCN1, HAUS8, CXCL17, MCUB, PLEKHG2, COL9A2, NELL2, RAB11FIP1, SCD5, CALD1, CIBAR1, FABP6, RAB34, IGSF9, TMPRSS11E, HAGHL, TMSB10, PSMB9, PFN1, ZDHHC8, H1-10, TRIM55, ATP1B3, KIRREL1, CARD11, SIAH1, APOL2, DIPK1A, CP, LY6E, TIMP4, CLMP, KRT3, ZNF707, LMOD1, GINS2, TRAM2, THSD1, HOXB7, PDPN, ITGA3, OIP5, EPHB4, MAB21L4, CLDN4, EGFL6, CDH11, PCGF1, KCNJ8, FAM149A, KIF23, PRR5L, C6orf141, FTL, MT1F, IFIT1, ATIC, PUS1, COX7A1, TMEM204, CLIC3, CASP14, HERC5, NEB, NOX4, LSR, PI16, COL7A1, ARID3A, MDC1, LMOD2, CKAP2, CHN1, JADE2, CAPN6, TCF19, SEMA4F, PDIA6, CH25H, IFI44, C4orf46, BCAM, POLR2K, CDK14, RORC, SACK1H, SMTN, TK1, EXOSC4, APOBEC3G, CD86, CSRP3, ALDH3A1, CLIC5, CNTFR, DDIT4, SPOCK1, BORA, C16orf89, C1QC, PDLIM3, OLFM2, AIF1L, FBXO5, ADH1C, PLEKHA7, JPH2, KLHDC7B, GFPT2, IFI44L, KMT5C, MYO10, APMAP, IFI6, COL8A1, SCARA5, EPHX3, SPRR2G, NDE1, HES2, TOX2, HOXC6, MGP, MTERF3, EGLN3, MFHAS1, FMNL3, RBM24, SPINDOC, NICOL1, CXCR2, FNDC3B, DSE, HEYL, SHROOM3, PSRC1, TGM1, CRNN, SCG5, SLC38A5, NEK2, DCBLD2, BCAT1, XPO5, PILRA, STX1A, BFSP1, MARVELD1, SERPINH1, HJURP, CD300LF, HSD17B6, CXCL13, WNT7B, CIDEA, C15orf62, FCGBP, BPGM, RPTN, RNF224, MYL11, EPCAM, WIF1, MBOAT7, NT5E, EXTL1, PERM1, HLTF, GNA12, MRGBP, MMP9, KIFC2, CFTR, CASQ1, FOXC2, HAVCR2, ETV4, FMNL2, PSMB2, GABRP, HSPH1, CCNA2, DDIAS, STAC2, MYBPC2, SLC25A22, ADAM23, AMIGO2, RAC3, SFR1, CKS2, SHISAL1, LYPD6B, ADAMTS14, LAG3, OCIAD2, ATP13A4, RCC2, ANGPT2, SLC25A23, PRPS1, FZD2, NUP62CL, CTXN1, CXCL14, CABLES2, FCER1G, SPINK5, HES6, MYH11, ATP2C1, GRIN2D, PAIP2B, PDIA5, APOC1, OSMR, COL13A1, XYLT2, LAMA4, SELENBP1, CCNP, LPAR3, TTPAL, RNF222, PLAU, CENPE, HMGB3, CDH24, TRPV2, CALR, TCP11L1, GABRE, MB, EPHB2, TSHZ3, ARTN, E2F1, ZIC5, LEMD1, TONSL, CDR2L, ABRA, LIMCH1, ADAMTS15, TBL1XR1, CRISPLD2, TOP1MT, MYOZ1, CHAF1B, PPP4R4, MFSD12, RTKN, ID4, PLIN5, CDKN3, C2, EMP1, STX2, STMN1, NLGN2, ITGB6, SHFL, PTPRH, INHBA, ERF, RSRC1, CDC25A, MAGEA11, CLSTN3, CSNK1E, MUC5B, ACLY, CHST9, CHIT1, PPP1R1B, IQCJ-SCHIP1, WARS1, PTPN12, IL1A, FSCN1, KIF14, SYNPO2L, EZH2, HOXD13, PLA2G2A, CDR2, SYNPO2, KIF18A, CTNNAL1, MCAM, NCLN, LARGE2, SKP2, COL1A2, NCAPH, SDC1, TMEM106C, GPR4, IL33, CHTF18, GGTA1, BRMS1, WDR76, SOD3, IKZF2, TMPRSS2, FOLR1, TOR4A, GREM1, RDH16, CENPO, RAB20, LHX5, RHEBL1, TNFRSF18, TRAF2, COBL, ENPP4, PAX9, H2BC11, PTK7, ARL6IP1, SOX15, CHEK1, DOK3, ICA1, CALB1, POLD1, APBB2, ESM1, SYNGR1, GDI1, MAPT, DONSON, TENM2, GPD1, DSCC1, PLXNA3, CYRIB, GATM, ACVR1, MIS18A, CHML, CDK4, CEACAM7, FOXK1, ALOX12, ZMYND19, ATAD2, TMEM132A, CNTNAP2, CYP4X1, CPXM1, CNGB1, DTL, DMRTA2, BAG2, PLK4, LASP1, NAGS, TNFAIP3, YKT6, P3H4, SLCO1B3, STIP1, PARP12, P4HA1, MTCL1, SAMD1, SUGCT, PARL, RIGI, FERMT1, BICD1, RHBDL1, SOCS1, PCED1B, GLA, CGN, NUF2, IBSP, KHDC4, ZP3, HEY1, LAMB3, GRP, CLPTM1L, CRYAB, MYH10, CAND2, ABCG1, APOE, MTHFD2, TNC, NTM, ERFE, MDK, MYO18B, FAAP24, BUB1B, TACC3, LYZ, ELFN1, FCHO1, CLIC4, ZBTB16, TP63, PCLAF, GALNT18, PAICS, SLC3A2, ADCY3, CDH3, BAX, KRT23, MFSD6L, FOSB, LY6K, TDO2, HOXC9, RFC3, IRF7, RAET1E, ODF2, POSTN, CFL1, CWH43, FABP7, PADI2, COL22A1, TRIB3, SLC25A4, MYH6, FLNA, DKK4, KLK12, MTFR2, BAK1, NUDT11, LTBP1, POLE, SLC7A8, ADM, RFC5, PMEPA1, HPS3, CACNG6, ADA, ASB5, NDRG2, KCNK1, PLXND1, GPNMB, PIGX, CRISP3, SLC11A1, SDS, ITGAV, EPS8L1, CCDC14, LSG1, CMTM3, TGIF1, MMP17, ECHDC3, SPATS2, DHCR7, ACOX2, HORMAD1, SHOX2, KRT24, SPATA18, MAPK11, COL17A1, CXCL8, EPHX2, SCARF2, ORC1, PRB3, CASK, EXO1, ANGPTL1, DLX2, KRT76, JAG1, SLC19A1, HOXC4, PRR11, TTK, FMO2, TCOF1, SLC39A14, CBLB, CLU, AGFG2, DIO2, TSPAN10, PRSS27, GPX8, NEFL, CAVIN2, CSF2, RBP1, LRRC58, FAM240C, CHST14, CDCA3, CXCL9, CD320, USP18, MASTL, TGFB3, CKAP5, SHMT2, RFWD3, KLHL42, USP2, HTRA3, LPCAT1, AMPD1, PRAME, GBP6, NDOR1, NEBL, SEMA7A, SELL, HAPLN3, CHST7, MRPL47, CDC7, TWIST2, CCN6, IDO1, MACC1, BST2, HAS3, COL5A3, PAFAH1B3, RELT, HOXC8, BMP8B, CORO1C, MAML3, CDK2, SLC16A3, DGUOK, LCE1F, CKMT2, SLC7A5, CLEC11A, ISLR, GSDMD, RGS19, OGFR, PXDN, GSTO1, HMGB2, CXCL11, TMTC3, HOXA1, RNF168, KLF15, COTL1, CCNF, NRAP, C6orf58, TMEM92, H2AC13, CCDC77, BCAS4, UBXN7, FNDC5, CTHRC1, KNSTRN, SYDE1, EFHD2, CEP72, KAT2A, SLFN11, SKIL, ATP6V1C2, ICAM1, AATF, NDC80, LRG1, STRA6, PTPRZ1, RUNX3, PFDN2, SAMD5, RHCG, MGME1, XIRP2, OSM, SLC28A3, PGM5, BUB3, PODNL1, NFKBIE, JAG2, KDM1A, TGFBR3, PDGFB, ITM2C, CCL20, TAP1, DPT, IFIT3, TWIST1, KIF3C, WDR54, RTN4R, RPS6KA1, SPHK1, NSD2, NPNT, MLPH, MELTF, ASPHD1, C1S, B2M, MKI67, AQP5, CENPI, TCEAL2, CPSF1, DVL3, DEFB1, FRZB, OLFML2B, CYP27C1, ASPHD2, GALNS, FANCE, HLA-A, TRNP1, RPN1, PPARG, DEPTOR, GOLGA7B, PACC1, HELLS, LAPTM4B, KRT32, TAF1A, THY1, PRR15L, BIRC5, SPAG4, ACTA1, DUSP6, MYH9, ATP6V1C1, IRX2, LOXL1, OSBPL3, ASPM, TGFB1I1, FOXS1, FLRT2, KLK11, JOSD1, MYBL2, CAPN5, AQP7, EXTL2, CCT6A, FGFR4, C1orf116, NCBP2, C1QB, MTFR1, WNT10A, SPC24, IL1B, MANSC1, IGSF3, SNRPB, PIM2, DNASE2, SOX12, CA9, IL36G, MYL2, TRPM2, RUVBL1, ASPRV1, IKBIP, CD7, TMT1A, HS3ST1, PRR9, GMPS, IFI16, GPR176, MET, CCL2, LTBP2, FBXO45, SPOCD1, GANAB, PARP10, GBP5, KRT78, SMTNL1, H4C9, CIMAP2, MYL3, TGFBI, MED15, FAM3D, KRT16, TBX2, WDHD1, CKS1B, AHR, KNL1, COL5A1, MYO5A, SQLE, PSMB3, CCL26, CYP4B1, BLNK, TGIF2, MTBP, ENAH, NCAPD2, C18orf54, MAD2L2, PDGFRB, PLA2G7, TBX18, ARAP3, QSOX2, ALDH1L2, TRPV3, TMEM200B, PARP14, GPT, GAA, SEPTIN11, HTATIP2, GAST, SLC5A3, RAD54L, DNASE1L3, PLAUR, CALU, RASAL1, TNNC1, MUC15, FEN1, ENO1, SDK2, F2RL3, PCP4L1, MXRA5, TMEM184B, NLRC5, BPIFB1, FNDC1, POLQ, CYP2C18, ULBP1, SFRP4, PUF60, ITGB4, PPAT, IL12RB2, PKP1, MYOT, COL6A3, TEAD4, CRACDL, SH2D2A, FANCI, PDIA3, MYOM2, FBN1, CPEB4, EVA1A, ZG16B, TCEA3, HMGA2, CRCT1, B3GNT4, TTYH3, CYSRT1, PLEKHO1, TAGLN2, LURAP1L, SCIN, RELB, C3orf52, TFAP2E, XIRP1, NPW, COL27A1, PEDS1, SLC38A7, IFIH1, P4HA2, BGN, H2BC5, NCF2, IGFBP3, FAM3B, SIGMAR1, SOX4, CEMIP2, HAS2, GDPD2, PYGM, STYXL2, APP, KIF11, TP53INP2, DRAM1, CAD, MYH7, GULP1, ITM2A, ASF1B, TMPRSS11A, NEK6, FITM1, PIGR, UAP1L1, CSAG1, AP2M1, BMF, ANLN, KLF7, SYNDIG1, EYA2, LRRC2, CGAS, MICALL2, GPSM1, TMEM268, CREG2, MSN, KLHL38, UBE2S, SNRPA1, PCNA, COXFA4L2, CACNG1, B3GNT9, IFI35, DDIT3, IL27RA, PGF, HOPX, ABCD1, RNASE10, ABCA8, CCNB2, TNFRSF4, TMC8, ZBTB7C, PRF1, TAPBP, DDX11, NCS1, MELK, SLC2A1, DARS2, PDCD1LG2, CEACAM19, MYLK2, CHPF, NEU1, BRIX1, WFDC12, GALNT12, PLBD2, SERPINB2, ID3, SCNN1D, NCAPG2, ANKRD2, THEMIS2, CCNA1, MMP19, C1orf216, BARX1, CCN4, C11orf24, BATF2, ADAMTS7, XCL1, CENPK, MSC, GZMA, AP5Z1, IQGAP3, ISYNA1, ADAM8, CCT5, PCDH1, IL4I1, TOPBP1, MYADML2, PHYHD1, MCM4, ADH1B, C7, SCGB3A1, GPD1L, TF, PLEKHB1, PEBP4, ITPKA, PLVAP, COL10A1, PCOLCE, GLIS2, STC2, SULT2B1, OAS3, CCNE1, LAMB1, XRCC2, PLEK2, TENM3, PTGFRN, TOP2A, ZWILCH, SPINK7, FAT1, TCFL5, PLEKHA6, YEATS2, FOXRED2, RENBP, PGCKA1, SCRN1, LSM4, PIEZO1, BRIP1, PYCR3, KIF20A, GDPD3, VCAN, TSPAN18, SORT1, RAD51AP1, IMPDH1, PPP1R27, NOTUM, NCCRP1, IL11, PYGL, GLIS1, TNNT3, GPR153, IFIT2, STIL, KRT84, SMYD3, CDCA4, STC1, F11R, CDK18, CCSAP, TCF3, PHF5A, PRKAA2, CDNF, C1QL1, GGT6, SGCG, DCLRE1B, CKM, PSCA, MOGS, MPP7, CHI3L2, OSR2, CYP2J2, MB21D2, SMS, NUCB2, SLC38A3, PLSCR1, TRIM54, ENO3, MSH6, PRTFDC1, IL18BP, SACK1A, PLEC, LTB, MYH14, INF2, DCBLD1, ACP3, TINAGL1, RHEX, DLX1, FUT2, KLHDC7A, CDT1, CYP4F22, ELF4, TSPAN8, TRIM59, ACKR3, COL1A1, PLIN1, POLA2, ACKR1, CSGALNACT2, AQP9, SENP5, SORBS2, SLC12A8, RFTN1, MIIP, LILRB2, FAM111A, MEIS3, DLX6, PDGFA, CXCL1, EEF1A2, MFAP4, ACYP1, MZB1, SEM1, ENTPD7, FOSL1, KRT36, ATP1A2, FOXL1, ACTN2, NPL, ODC1, MEST, CD24, HELZ2, EXOSC2, SMC2, KRT14, AURKA, SLC9A4, SMCO1, CBX8, BLOC1S3, CCDC24, PCSK9, PRSS23, LAMB4, ANXA9, MAL, FST, SMIM5, FAM241B, APBA2, SKA2, CDC45, ACP5, TPX2, ABL2, SMARCD1, EHD2, MOB3A, H2AZ1, ANKRD1, SEMA3C, SFRP1, HTR7, BEX4, TMEM119, ATP10B, IL20RB, FSTL1, CLSPN, CHAF1A, DNMT3B, EMC1, HKDC1, DCAF15, ADISSP, PADI1, LMO7, CDC25B, CPOX, PLEKHS1, FAM91A1, AXL, HSP90B1, ADAMTS2, CILP2, NDC1, PRELP, VSIG2, RCN3, BMAL2, HOXD11, IL2RA, PHLDB2, RANBP1, VASP, BLM, CDC20, LRRC39, SLC17A9, CGNL1, WDR53, PPP1R1A, SLURP1, PDIA4, ZFP36, SGPP1, SHISA2, ANXA1, H2AC8, CCL18, GJA1, GJB4, GOLGA8A, VIT, DAPL1, CDK1, KRT6B, PARP9, HSPB7, H2AC11, CTSK, LRP12, ADAM10, CSPG4, FBXL6, B4GALNT1, IRF6, FOXL2, FHOD1, ABO, CHST15, ASB12, CEP55, BMP2, ADAMDEC1, TIPE1, PGGHG, KRT5, LAMA5, IFI27, STK17A, CD207, BAIAP2L1, CLSTN1, LAMC1, UBE2T, KRT13, GZMB, MYOZ2, ECE1, SCPEP1, UPK1A, ETV7, EMILIN2, AEBP1, COL3A1, SKA1, CMA1, SFXN3, FCER1A, MMP14, STX19, DTYMK, MYZAP, PUS7, TMEM263, IGF1R, COLGALT1, GOLT1B, OCLN, KIAA0930, KPNA2, HRC, YDJC, RFC2, HSPG2, XAF1, SLC1A1, LRRN4CL, SIRPA, VRK1, PLAC8, MMP1, BCL2L12, CYP27B1, YWHAH, MED30, MYO5B, ADPGK, COL4A1, GALNT2, ADGRF1, SOX10, AQP3, PTDSS1, SH3PXD2B, DUSP14, VMP1, SCN4A, ABCC5, ISG15, FJX1, SHC1, CTSV, ATP12A, ZNF367, LOXL2, GPRIN1, KIF2C, SLC7A4, ZWINT, LAMC2, SPRY4, CFAP251, NEIL3, TUBA1B, TRAF1, SERPINE1, IFI27L2, S1PR5, SCNN1A, SLC25A17, TUBB, MMD, CA6, ZNF469, ADAMTSL2, FEZ1, MYO5C, PLCG1, CCM2, ADGRB2, SCARB1, ARHGEF1, SYPL2, RMI2, SNX31, PDE7A, STAT1, WFDC5, SYT8, MUC22, CDK6, EIF5A2, GNA14, SPNS2, HMCES, MUC21, CLIC6, TICRR, GREM2, STEAP1B, ELF3, RAD51, RAC2, PAG1, CKAP4, GGH, CAB39L, ZNF618, RRM2, CXCL12, BID, EXPH5, ARSF, KDELR3, HLA-C, CEACAM1, MINPP1, CSAG3, C1QTNF12, PIMREG, EPSTI1, ZNFX1, DDX60, P4HA3, LOX, BOC, FKBP9, RASGEF1A, IRX4, SLC6A8, MCM2, RCE1, SMOX, TLR2, MATN3, KIAA1549L, PLOD2, CDC25C, RASD2, KLK13, VEGFA, IER5L, TNFRSF9, KCTD17, SLC52A1, BMP8A, FOXP3, PADI3, CRAT, ANKRD13B, BEX3, FBXO41, THBS2, RIPK2, EXTL3, LDHD, EGFR, ACOT9, NRG2, APLN, RECQL4, LTF, PRSS3, VEGFC, ZNF697, TNFRSF12A, RACGAP1, PRKDC, MLIP, WFDC2, CRKL, ESCO2, NEMP1, FXYD5, MYO1B, CCNB1, C5AR1, FANCB, TFRC, NRBP2, TENT4A, RRAS2, NRM, PPP1R12B, POLR2H, GABBR1, KLHL5, FLT1, ITGA6, BTC, BTN3A1, IGFL2, CXCL10, TRAIP, PRIM2, ALDH1L1, ARHGAP11A, ULBP2, ATP6V0A4, DMBT1, KRT17, PKIA, UCP3, HASPIN, GPT2, TFF3, FSTL3, MAP4K2, CENPQ, GDF10, SLC2A4, NID1, PVR, HENMT1, MLLT11, SLAMF9, EIF2AK2, DEK, CDC6, CTSL, TPST1, COL5A2, NAT14, C12orf75, ANO5, LAMA1, SP110, TLE2, SLC44A3, GAS7, CASQ2, PRELID3A, GGT5, STEAP4, FIBCD1, GNLY, MARCKSL1, C9orf152, RAD21, LAGE3, NCAPG, SLC16A7, SMPX, FAM219A, SLC16A1, MYO9B, NUP155, PAPLN, HLA-B, TMEM38A, DKK3, FAM111B, SGO2, HR, GNPDA1, GINS4, MICB, SLC4A3, MDFI, TMOD1, SPON2, VWA5A, PSME2, CHSY3, CCL28, PAX1, MEX3D, PANX1, TEAD2, PML, MMP7, U2SURP, SUV39H1, CEACAM5, LIMA1, MINDY1, THSD4, EDEM2, HSPBAP1, KIF26B, HOXC10, ABCA12, HMMR, KRT4, BNC1, CLDN1, SCEL, PLAAT1, GNG8, POGLUT2, TRIP13, PLIN4, SEC61G, ATP2B1, HSPB6, SERINC2, HOXD9, TCEAL9, ECRG4, BAIAP2L2, NME1, LIMD2, ADH7, SYNGR3, CDCA7, BOP1, IGSF8, ZNF532, CHL1, MXRA8, P3H2, ADAMTS12, HPGD, AZGP1, POFUT1, TM7SF2, GJB3, TNNI1, STEAP1, MT1A, PLAC1, SPINK6, KIF20B, PTTG1, OLFML2A, XRCC3, ITGA11, ST6GALNAC1, LGALS1, MLF1, KIF4A, ACADSB, CERS5, TIGIT, CAVIN1, MBD4, TTC9, TSPAN15, GALNT10, ANKRD35, TMEM158, HDGF, HOXD8, CAVIN3, TNFRSF10B, KRT6A, DNMT1, CPNE7, GTSE1, SPC25, CDKN2A, ADPRHL1, FBP2, TMC7, MED10, TNFAIP6, ORC6, H3C10, FBLIM1, IL36A, RBL1, IGFBP7, CENPA, RNF150, CIDEC, H2BC12, LIG1, COL11A1, EXT2, MISP, TEDC2, LMNB2, CCNL2, FKBP10, ARHGEF39, MFAP2, TRIO, CHAD, ICOS, MT-ND5, NUP62, DEPDC1B, AFAP1L2, RBBP8, DPF1, COL12A1, PROM1, CCL11, SLC36A1, WRAP73, RGS20, SCARA3, SMIM3, RFLNB, DCAF13, FOXM1, WNT7A, BRCA1, TENT5B, SLC5A1, MCM3, LAMP3, STK3, SOAT1, DRC9, NUDCD1, SLC27A6, FOXA1, OSCAR, MCM7, PANX2, SHCBP1, RPP25, SGCA, FXYD3, BCL2A1, CAPN14, DZIP1, UNC45B, CAV1, FADD, LTO1, PPFIA1, CTSC, DUSP26, MAGEA4, PLN, COL18A1, MMP3, MRPL13, BMP3, TCIRG1, SLC66A1, CNFN, TBC1D31, PDK4, AJUBA, FADS1, PNCK, PLEKHG4, TEDC1, LYPD2, APOD, SLC75A1, PPP1R18, RCN1, SERPINA1, MAD2L1, H2BC17, AIM2, TXNRD1, MYBPC1, CBX3, FHL1, LUM, ADTRP, UBE2C, KRT75, HES4, ASPN, DPM2, RAB29, IQANK1, FLNC, MYOZ3, XXYLT1, PPP1R3C, TRIM63, DZIP1L, PPT1, IL24, PSMG3, TAP2, LDB3, CMPK2, CEACAM6, DPH7, PCED1A, MT-ND6, RNF225, IL15RA, FAT2, RCOR2, HROB, GALNT5, MAGOHB, LRRC8C, ICAM5, GPR39, SLC25A36, OTOP3, SH2B3, DHX58, MYH1, A2ML1, MCM5, MMP11, SLC39A6, LFNG, NRP2, SP100, TNXB, HPRT1, SPP1, GAREM2, ACER1, SLC26A6, RPL39L, PITX1, DNAJB11, AGT, STAC3, UGT1A7, JPT1, ASCL2, CPEB3, NXPH4, IL34, ENO2, ERVMER34-1, PFKFB4, MX2, SIGLEC12, LHX2, SLC7A7, PYCR2, OAS2, BRCA2, ETS1, AUNIP, FCGR2A, PYCR1, STAT2, LGALS3BP, UCHL1, LMF2, KIF22, NRG1, OBSCN, TUBG1, RHOC, HOXB9, SLC20A1, STK10, FAM167B, IFITM1, CNPY3, TGM5, JAK3, FIRRM, TMPRSS11B, UCN2, KRT33A, RSAD2, BRAT1, SERPINB11, FOS, DNAH17, PRPF4, ATP2A1, CYP11A1, KIF18B, LRRC8D, RPS6KA4, MCM10, MYLK3, TNS4, ASAP1, COL4A2, SLC16A6, ITGA5, TNFSF4, SH2D5, LPO, MT1M, CD276, MPP3, ATAD5, MMRN1, GJC1, ADAMTS4, COL6A1, GSDMB, KNTC1, FAM107A, NETO2, LRRC15, SULF1, COL4A5, MMP2, EPB41L4B, SLC34A2, FKBP14, CHST1, CSRNP1, TSPAN9, DBF4, SAPCD2, TIMELESS, MPZ, RTP4, CD79A, FDCSP, ABI3BP, LIMK1, PLEKHG4B, FOLR3, POC1A, PI15, TMEM52, APOBEC3B, LMNB1, SPARC, WIPF1, RPL3L, WDR72, PTK2, LBH, CIMIP2B, NMB, ARSI, DIAPH3, PAEP, CCDC8, ARHGEF10L, H2BC9, BMP1, EIF4EBP1, AOX1, PLXNA1, ACTL6A, MSANTD3

Column: 12885_2026_16603_MOESM2_ESM.xlsx-S4-Unnamed_1
Genes (997): CMTM8, CNN3, EPDR1, SLIT2, RPL39, ADAM12, HACD3, RPGRIP1L, LXN, MXRA8, CDK6, IFIT3, SCP2, GALC, TAPBP, CCN4, TMEM126B, MOXD1, TRAM2, PYURF, LAPTM4B, PODNL1, SLC16A3, PFN1, SVBP, ABCA1, CFL1, FKBP9, PEMT, CDH2, KRT10, EXT2, LOX, DAD1, SLC52A2, C1QA, MID1, RBM3, POFUT1, C8orf58, PLEKHF1, ABRACL, ADAMTS2, ZNF581, CLNS1A, CCDC80, NBPF1, PTPN23, PCOLCE, PCDH7, ANTXR1, EXTL2, CPXM2, ISLR, CDK16, MPDU1, APBA2, FBLN2, STX4, BNC2, COL8A2, PGLS, SHB, ZNF593, MAP4K5, DSC2, KDELR2, GOLM1, CXCL9, SDF2L1, PML, CLDN11, ATOX1, PRRX2, FKBP10, PPIC, CLMP, CNN2, KDELR1, SURF4, ISCA2, COL6A3, C19orf53, ARMH4, VAT1, GPC6, PLIN3, ADAM19, PXMP2, RPL26L1, COL12A1, VOPP1, XXYLT1, PGM2L1, APH1A, ACBD3, CD276, SSR1, CST1, H3-3A, P3H4, UBXN6, PCSK5, RCN1, COPG1, ACTG1, TTC38, CALR, ARL2BP, TENM4, ALDH1B1, RPL22L1, LY6E, SCARF2, C1QTNF3, SGPP1, PIK3CD, TWSG1, SNAI2, RPL36, YIPF2, DAXX, CCDC14, DTD1, BACE1, TUBA1C, DNM1, EXT1, AP1S1, RTP4, TMED9, RRBP1, TMEM98, FOXP1, RFLNB, B3GNT9, SLC39A7, GPX7, IFI27, PTK7, CHST14, LAP3, MAGED1, CALB2, RHOC, SLC15A3, SFRP4, IFI44, SLC37A3, SLC38A5, PDIA4, MIB1, CDC42EP1, EPHB2, MORF4L2, TRAPPC1, ISG15, TMEM9B, C15orf61, MMP23B, LMF2, TMTC3, OPTN, C1orf122, C1QC, ST6GAL2, GNB1, NMRAL1, IFI16, ARL13B, GALNT1, TEAD1, BABAM2, NBPF14, PSMB8, POSTN, CD109, SLC7A8, PLD3, BCAR1, GNAS, CDK2AP1, BID, DSE, SSR3, HLA-E, CHST11, TMEM243, MGAT1, HEPH, SERPINH1, EIF2AK2, MSMO1, TMEM259, B2M, RNF187, ITGB5, TYMP, SHOX2, JTB, UBE2E3, ERAP1, B3GAT3, HSBP1, COL27A1, PLA2G15, PARP9, ARPC3, GJA1, OAS3, LHX8, TMEM237, SNF8, LSM7, OGFOD3, RAB13, BCAT1, DNAJC15, SAMD9L, FN1, C1QB, STXBP5, NSD1, TMEM43, ALPK2, MAP2K2, IRF7, SLC35B1, SETD5, GMPPB, ATP6AP2, RNF149, LRP6, CALU, USP18, GNG12, PXDN, ABI2, P4HA3, UBTD2, COL5A3, ZNF532, ZFHX4, TCF12, DRAP1, HTRA1, GPR180, SMG6, CDC42EP5, TMEM208, SULF2, PKD2, DTX2, RHOD, MMP17, CTHRC1, ECE2, WDR83OS, COL5A1, MMP14, GLT8D1, MRC2, AEBP1, CLEC11A, FDX1, C11orf24, TP53I3, PPP1R14B, CAPZB, GALNT10, ADCY7, PPP4C, COL10A1, EFEMP1, NANS, SH3BGRL3, TRIP11, ZNHIT1, CLSTN1, NDUFC2, SLC1A5, MESD, TPST2, PGM1, PPIL3, TAX1BP3, ALDH18A1, COL6A2, MXRA5, CD40, CLSTN2, MME, PI4K2A, NRP1, LIMD2, ARF4, PIGC, BAX, COPZ1, WBP1L, SPARC, FBN2, TWF2, ATRX, GBP3, VCAN, MX2, QKI, GREM1, GSTT2B, CD99, EPS8L2, SNX7, SSR2, AUP1, ENY2, DBN1, SMYD3, FKBP14, TMEM60, PDCD1LG2, C12orf75, BASP1, VGLL3, KDELR3, SH3GLB1, POLR2G, SMCO4, DCUN1D5, OST4, EPHB4, B4GALT2, IL32, ABCB8, ITGA11, SORCS2, PRRC1, TENT5A, TMEM45A, CEP41, PLAUR, ACVRL1, YIPF3, STK25, RALB, FKBP11, NUCB2, DAP, MAST2, RBCK1, CCDC8, CTTN, HAPLN3, PLXNC1, MLLT11, LMO7, UBXN4, TRIM44, PHF11, SNX6, MRPL17, NME1, LRRK1, DYNLT1, MEST, SP6, NTAN1, ARFRP1, PTBP1, APP, TNIP1, GALNT5, PYGL, PKM, ELN, DUSP23, CYS1, DPM2, RGS17, NOTCH2, NAGLU, MYL6B, NPAS2, LTBR, TMEM216, TIMM13, BIRC2, LGALS9, FKBP7, TMEM219, GXYLT2, TMEM204, VDR, PAQR7, TMEM115, KRCC1, PLOD2, ANXA2, EHBP1, SNX29, AKT2, OAS2, ADAMTS12, UBAC2, AVEN, CCPG1, VKORC1, COPE, TMEM263, WNT2, RILP, KDM5D, CHPF2, FZD1, MRPL12, RAC3, DAB2, PTRHD1, PYCR1, PDIA6, RPS2, SSR4, TCHP, TCTN3, GFUS, MAPK12, DEXI, UROS, CAMK2D, CAPNS1, IFT20, PARVB, CTSB, JPT1, DHX58, FAM114A1, SFT2D2, CNTN1, DNAJC4, AP2M1, SUB1, EFEMP2, NRSN2, ITGBL1, RNF212, LRRC59, SRSF9, ACER3, FTSJ1, CRELD2, DZIP1, DOCK9, ATL1, SRA1, USB1, PARP10, YAE1, PDPN, SH3PXD2A, CMTM3, KIAA1217, LMCD1, RARB, INTU, NICOL1, TNFRSF14, IFI35, SEC11A, HLA-C, SSC5D, H6PD, IDH2, SPOCD1, DYM, PHLDA3, ERLEC1, C3orf80, ULBP2, MAGOHB, SERF2, ITGAV, CDC26, RAI14, TPM4, LOXL1, UBTD1, GOLGA2, SEC13, SHC1, NNMT, GPX8, C1QTNF6, PTGER3, MMP11, FBXO4, EIF4EBP1, TMEM44, ZFP90, MARCKSL1, ERBIN, IL1R1, VDAC1, SYNRG, ARSA, KRT7, COL3A1, EIF4E2, TMEM106B, ATP5F1E, ARPC2, GTF2I, S1PR2, GTF3C6, P3H1, OASL, TTC9C, ARAP1, PAM, HTRA3, LRP1, PARP14, MAP1LC3A, AP2B1, PLA2R1, ACVR1, MYH10, ARMCX3, FIBP, LRFN3, NKTR, ANKLE2, P3H3, MICU1, TIMP2, SEC61G, RER1, SH3D19, RPL27, CD82, NXN, MCC, LAMA4, MYL12A, CBX3, IL15, HAS2, KRT6B, YIF1A, THBS2, GOLIM4, JCAD, CSMD2, HMGN1, CTSC, HSPG2, IFFO1, SLC39A6, LOXL2, CNPY4, NOB1, STMN3, SEC61A1, RPS18, IDO1, PSMB9, FIBIN, TPT1, KIF26B, YIF1B, DIO2, PPP1CA, ARHGAP21, SLC16A2, CUEDC2, GRN, TLE5, IFIT5, BMP1, PPP2CB, IER3IP1, SAT2, RPL28, SLFN5, IFIH1, FARP1, CASP1, GIGYF2, IMPDH1, LHFPL2, MMP7, TANC2, BCL7C, APOL6, KRT17, MLKL, TNFRSF12A, GLT8D2, COL1A2, PARVA, ARHGDIA, CREB3L1, TMEM123, PCBP4, CNDP2, DDX3Y, HGSNAT, ENO1, CERCAM, C3, MMP16, SMO, CMPK2, POFUT2, EPSTI1, LMAN1, IFNGR2, TSKU, FAAP100, COLGALT1, DCHS1, RSAD2, BACE2, SLC38A10, PRKD1, HAUS1, SUMO3, TK2, PRTFDC1, GLB1, RFLNA, SUGCT, C11orf68, RARS2, KIFC3, IFI27L2, TAP1, MDK, SCT, UBE2J1, ADAR, PRDX4, OAS1, MFAP5, CHPF, TMEM167A, MICAL2, ST6GALNAC5, PRAF2, SMARCA2, TSPO, FRMD6, PTTG1IP, SHISA4, PTBP3, SLC35B3, HLA-F, CUTA, RETREG3, TUBB, HLA-A, SLC25A28, CFAP97, RALBP1, NMI, APOL1, ARL4C, ISOC2, TRIM22, ITGA5, SGPL1, FNBP4, GALNS, RHOBTB3, YKT6, SLC17A9, SPATC1L, UBE2L6, COTL1, SRPX2, SH3PXD2B, SLC31A2, NUCB1, ZDHHC8, BTN3A1, MYDGF, NOP10, IL18BP, P4HA1, VSNL1, MMP19, GPX1, TDO2, UBL3, REST, SPHK1, MANF, EVA1A, S100A2, ABHD17A, NENF, CDK4, SAMD9, RPS4Y1, ZNF469, IFI44L, NEK6, EMILIN1, S100A10, ISG20, LGALS3BP, TCEAL8, HM13, NKD2, IFIT1, KRT14, SDC1, SRPRB, NELFB, COL6A1, AP2S1, TP53BP1, URI1, XAF1, ZDHHC20, PBX3, GOLT1B, DPYSL3, GLIPR1, SGCD, PSAP, HEG1, FYN, MEIS3, LAMP2, PHETA2, RNF213, CNPY3, PAPSS2, KRT6A, XYLT1, IGF2, VANGL2, EEF1B2, EVA1B, ACTR3, SIL1, GLIS3, CLPTM1L, CALHM6, LGALS1, MARCKS, SRM, DSG2, RNF217, ODF2L, UCK2, ATG7, YPEL3, C5orf46, CTSS, CACNA2D1, MALT1, TENM3, ARHGEF40, ARSI, NAV1, MX1, MDFI, ADAMTS14, WDR86, GNG5, PRELID1, PLAT, TTC3, SLC39A9, CDV3, SLC30A7, CAPG, RPSA, PSORS1C1, GBP1, HLA-B, SLC24A3, SFRP2, POGLUT3, GLMP, EMP3, ZNF668, GAREM2, MCRIP1, RNH1, RPS11, ELOVL1, CLEC2B, PTPRF, AGRN, GAS7, TIMM17A, TMCC1, DCBLD2, MRPL51, PEA15, TMEM230, PLOD1, COPZ2, RAB32, LAMTOR1, TAB2, GBP4, MYD88, MED8, DOK5, C6orf89, HOXB2, FUCA2, KRT5, ENC1, FBLN5, SPRED1, BEND6, RAB4A, P4HB, CYBA, RHOBTB1, PGAM1, AHNAK2, ERLIN1, LMAN2L, TMSB10, DUS1L, APOL2, SMIM3, WARS1, LRRC61, OLFML3, FZD2, FMO1, RUNX2, FBN1, ZBED11, SOX4, DYRK2, TGFB3, TMED3, NTM, TMEM248, EIF4EBP2, BEX3, ATP6V0B, IL1RAP, COL16A1, HERC5, RPLP1, NTMT1, GMPPA, SERP1, SHFL, ARHGAP32, AXIN2, RPS23, ASPN, APOL4, HDLBP, CCDC167, INHBA, RAB23, HMCN1, MEGF6, HERC6, FAM89B, DACT1, IKBIP, EML4, CEP170, LSAMP, DDX60, STAT2, RALA, THY1, RABAC1, TXNDC17, DPY19L4, ZNF827, SP100, DDX17, LRP3, ZNF292, ZNF521, PABPN1, CDH11, BST2, FAP, PPIB, STARD4, MPZL1, GBP5, BARX1, SUMO2, HIC1, CCDC149, LRRC15, ENDOG, PPFIBP1, BTN3A2, RFNG, SEC61B, FSCN1, PGM3, RCN2, GNAI2, SULF1, TP53I13, CKAP4, TNFSF10, PLPP4, PRICKLE1, PTGFRN, RIGI, NAA10, RTL8C, DTX3L, NRP2, USP22, ZNF358, LTV1, NBL1, FBXO6, SLC39A14, FAS, FAM174C, RBP1, PRRC2C, WIPI1, DCTD, COL11A1, COL1A1, WASF1, ROR2, FABP5, SIGMAR1, RAB34, BTN3A3, SAR1A, FAAP20, CXCL10, FGD6, PDXK, STAT1, FAM89A, GAPDH, ENPP1, GPR107, SLAMF8, SCAF1, PRDX5, MSANTD3, VAMP5, HYAL2, CD63, RAB28, UFM1, TRAM1, S100A16, CAND1, MFAP2, RGS10, PEDS1, PHF6, RCN3, CTNNB1, GASK1B, TMEM42, SLC39A13, MYO10, PHF14, FSTL1, CNPY2, MYH9, COL5A2, ZHX3, NUMBL, CHID1, IFI6, ETV7, CD248, MFSD12, YBEY, MRPL14, NECTIN2, POGLUT2, RUNX1, SH3GL1, FXYD5, IL7R, PDLIM2, S100A11, OSTC

Column: 12885_2026_16603_MOESM2_ESM.xlsx-S5-Unnamed_1
Genes (339): LRRC15, PLPP4, COTL1, MXRA5, EXT1, PRTFDC1, FN1, MDFI, NMI, NICOL1, ZDHHC8, CHST11, PDPN, PTK7, COL3A1, NUCB2, PDIA4, COL10A1, IDO1, SLC38A5, MYO10, NRSN2, MX2, ARSI, COL27A1, KRT6A, FAM89A, DHX58, CHPF2, IFIH1, RBP1, USB1, HLA-B, MEIS3, EVA1A, INHBA, CD248, NAV1, LGALS3BP, CDK6, LY6E, TRAM2, SPARC, PFN1, ADAMTS12, APOL1, RIGI, DPM2, BST2, NME1, APOL2, MDK, SH3PXD2B, C1QC, ZNF469, HAS2, XXYLT1, LAPTM4B, TNFRSF12A, PYGL, MSANTD3, RAB32, CXCL9, MMP7, CCDC14, ISG15, KRT5, RAC3, PARP9, HERC5, VOPP1, MMP17, GJA1, NEK6, LMO7, C11orf24, CTSC, CCDC8, SFRP4, THY1, CXCL10, ASPN, SLC1A5, SGPP1, IFI27, BCAT1, HAPLN3, CD276, SLC17A9, IRF7, LOXL1, APP, P3H3, EXTL2, POFUT1, SLC39A13, CDK4, TP53I13, C1QB, SULF1, PXDN, FZD2, KRT6B, HLA-F, TENM3, LIMD2, TMEM204, SHOX2, GPX8, NKD2, IFI27L2, ULBP2, ITGAV, PDCD1LG2, ZNF532, HLA-A, IFIT3, FUCA2, SLC52A2, CFL1, B2M, NRP2, PLAUR, FKBP14, SCARF2, CLMP, DTX3L, KIF26B, FXYD5, ROR2, MFAP2, HTRA3, PODNL1, LOXL2, ADAM12, SLC39A14, PARP14, FBN1, HLA-C, MYH10, WNT2, OAS1, MICAL2, EXT2, RAB34, EMP3, APBA2, ISLR, MYH9, IFI16, TMTC3, PYCR1, STAT2, RCN3, P3H1, DSE, PLOD1, MMP19, SLC7A8, RAI14, GBP1, COL6A3, RCN1, TMEM44, USP18, CLEC11A, DDX60, GALNS, SUGCT, TMSB10, DSG2, MFSD12, EMILIN1, LHFPL2, P4HA1, CMPK2, CNPY3, IFI44, TGFB3, COPZ2, FSTL1, EPHB4, BAX, CALU, CBX3, PARP10, AP2M1, COL5A2, SHC1, SPHK1, FGD6, CST1, MARCKSL1, RSAD2, COL8A2, GPX7, PML, GALNT10, ETV7, GBP5, LOX, ADAM19, BID, COLGALT1, STARD4, TDO2, SULF2, MAGOHB, MMP14, OAS2, OAS3, GALNT5, TMEM45A, CTHRC1, MMP11, COL5A1, TNFSF10, GOLT1B, C12orf75, CALR, MLLT11, CTTN, DIO2, POSTN, BASP1, TYMP, COL6A1, DNM1, SIGMAR1, IFI35, IFI44L, CNPY4, NTM, FAP, IMPDH1, PLOD2, HSPG2, IFI6, COL6A2, IFIT1, KRT7, SOX4, LMF2, PIK3CD, PCOLCE, MX1, FKBP10, GOLIM4, SMYD3, FKBP9, TUBB, COL1A1, KDELR3, YKT6, TAPBP, SEC61G, VCAN, AEBP1, RHOC, HTRA1, MEST, PDIA6, SDC1, SLC16A3, SPOCD1, FSCN1, SLC39A6, ITGA11, CHPF, PSMB9, P4HA3, LAMA4, ENO1, SP100, TAP1, GLIPR1, THBS2, IKBIP, MXRA8, ACVR1, BMP1, KRT14, CMTM3, COL11A1, GREM1, EPHB2, AP1S1, DZIP1, IL32, COL1A2, EIF2AK2, B3GAT3, ABCA1, IL7R, P3H4, XAF1, PTGFRN, CKAP4, BTN3A1, CLSTN1, SNAI2, PRRX2, STAT1, B3GNT9, OASL, RTP4, TMEM263, SLC15A3, PSMB8, GAS7, CDH11, SERPINH1, DCBLD2, C1QTNF6, COL16A1, AGRN, FBN2, LGALS1, EIF4EBP1, IL18BP, SMIM3, BARX1, ADAMTS2, ADAR, CHST14, COL5A3, UBL3, EPSTI1, KRT17, CD109, S100A2, UBE2L6, CLPTM1L, COL12A1, CERCAM, GAREM2, HACD3, ITGA5, ADAMTS14

Column: 12885_2026_16603_MOESM2_ESM.xlsx-S6-Unnamed_1
Genes (11): SLC38A5, LIMD2, INHBA, BARX1, LGALS3BP, AP2M1, COL16A1, TNFRSF12A, P4HA1, MMP17, GPX7
